Paper: PMC5705701
Source: Rummagene, which extracts columns of genes from supplementary tables. Genes are given as human symbols even where the study used another organism, and not in the table's order.

Column: 41525_2017_38_MOESM4_ESM.xlsx-279_abundant_circRNAs_BC-Unnamed_1
Caption: circRNAs that are expressed in at least 30 samples and supported by at least **2**  Supplementary Table 2
Genes (227): ABCC4 ABHD2 ACVR2A AFF1 AKR1E2 ANKIB1 ANKRD12 ANKRD17 APLF ARAP2 ARHGAP10 ARHGEF12 ARL8B ASH2L ASXL1 ATF7IP2 ATL2 BBX BCAS1 BPTF BRD10 BRWD3 CAMSAP1 CARD6 CCDC126 CCDC14 CCDC66 CCDC9 CCSER1 CCT2 CD2AP CD44 CDK11B CDK8 CDYL CDYL2 CEP350 CEP70 CHD2 CHD7 CHD9 CNOT2 CNTLN COBLL1 CPSF6 CSNK1G3 CYP24A1 DAB1 DDX21 DEK DIPK2A DNAH14 DNAI4 DNAJC3 DOCK1 DOP1B ECPAS ELF1 EMC2 ERBIN ERC1 ERCC6L2 EXOC6B FAM13B FAM228B FANCL FARS2 FARSA FAT1 FAT3 FBXO7 FBXW7 FCHO2 FGD6 FNDC3B FOXP1 FUNDC1 FUT9 GDI2 GON4L GRHL2 HECTD1 HFE HIPK3 HLA-C HLA-DRB5 HNRNPM HOMER1 ICA1 ILKAP KDM1A KRIT1 LARGE1 LPAR1 LPAR3 MAN1A2 MAPK1 MCTP2 MECOM MED13L MGA MIB1 MID1 MINDY3 MKLN1 MORC3 MSANTD3-TMEFF1 MSH3 MTCL1 MTHFD2L MTX2 MYOF N4BP2L2 NEK4 NF1 NIPBL NOL10 NOL7 NR1H4 NRIP1 PAIP2 PARD3 PCED1B PCMTD1 PDHX PGAP1 PHC3 PHIP PIBF1 PLCE1 PNN POF1B PPFIA1 PPP4R1 PPP6R2 PPP6R3 PSD3 PTK2 PTPN13 PTPRA PTPRM PTPRR PUM1 RAB23 RAB3IP RARS1 RBM23 RBM33 RCAN3 REPS1 RERE RHOBTB3 RIMS2 RRP7A RSRC1 RUFY2 SANBR SATB1 SCAF11 SCAF8 SCLT1 SCMH1 SDF4 SDK1 SEC11A SEMA3C SEPTIN9 SETD2 SETD3 SIPA1L3 SIRT5 SKIL SLAIN2 SLC38A1 SLC45A4 SLC8A1 SLK SMAD2 SMARCA5 SOS2 SP100 SPAG1 SPECC1 SPIDR SPPL3 STK3 STK39 STRN3 STT3B STX6 SUCO SUMF1 TASOR2 TBC1D1 TERF2 TET1 TMED2 TMEM116 TMEM165 TMOD3 TNFRSF21 TNPO3 TRNT1 TUT4 UBAP2 UBE2K UBXN7 UGGT2 USP25 USP3 VAPB VMP1 VRK1 VWA8 WDR7 ZBTB44 ZFY ZKSCAN1 ZMYM4 ZMYND8 ZNF124 ZNF148 ZNF292 ZNF586 ZNF609 ZNF827 ZNF841
